Paper: PMC11165898
Source: Rummagene, which extracts columns of genes from supplementary tables. Genes are given as human symbols even where the study used another organism, and not in the table's order.

Column: 12864_2024_10506_MOESM1_ESM.xlsx-filter3-GeneName
Genes (187): A2M ACAD10 ACBD4 ACER2 ACTR3B ADAM33 ANKRD11 ANO2 APP AQP7 ARG1 ARHGAP33 ARL4A ASAP3 BBS1 BBS5 CABP4 CACNA1G CAPZA1 CARD8 CATSPERG CCDC74B CCDC8 CD8A CDC14C CDC50A CEACAM16 CEBPE CITED2 CLIC1 CMA1 CORIN CPT1C CTNND2 CTSC CXXC5 CYB5B CYP46A1 CYSTM1 DAOA DHH DHX57 DNAAF5 DNMT3A DTX2 DUX4 EAPP ELAPOR1 ELSPBP1 ENTPD2 EPC2 EXOSC3 FBLN2 FOXF1 FOXO6 FPR3 FSD1L FXR1 GABRA3 GABRQ GCOM1 GHRHR GJB1 GOLGA6L6 GPLD1 GPR150 GPSM3 GRIK5 HBM HECTD2 HLA-DQA1 HLA-F HLA-G HOXA9 HOXD12 HPS1 HSP90B1 IPO8 ITGA1 IVL KRT35 KRTAP20-3 KRTAP3-2 KXD1 LCK LHX9 LIAS LRRC17 LRRK1 LSAMP LSM1 LTB4R2 LUZP1 M1AP MAGEA8 MAOA MAVS MCM7 METTL6 MON1A MOXD1 MRPS5 MS4A12 MTCP1 MTUS1 MYO19 MYO3A NALF2 NAPG NFU1 NGEF NHERF2 NKAIN4 NPY2R NRSN2 NTHL1 NTN1 OGFR ONECUT3 OR2AT4 OR56A1 OR6C65 OR6K6 OTUD4 PAX3 PCYT1A PECAM1 PHB1 PHKA1 PIGO PLEKHG2 PLG PPP1R18 PRB2 PTPA QPRT RABGEF1 REPIN1 RHEX RNPEP RPL34 RXRB SCAF11 SCN2B SCNN1D SCRN1 SEC13 SELENOS SEMA3G SEPTIN8 SFSWAP SH3RF1 SIGLEC16 SIRPG SLC10A7 SLC17A3 SLC22A3 SLC35E1 SLC4A7 SMCP SPATS2L SPEG ST13 STARD9 STK4 STRC TAPT1 TBL3 TDP2 THBS4 TMEM219 TMEM71 TRAPPC3L UBE2D3 VCAN VMA21 VPS35 WBP1 YDJC ZBED3 ZMYND10 ZNF519 ZNF556 ZNF594 ZNF750 ZNF786 ZSCAN22

Column: 12864_2024_10506_MOESM1_ESM.xlsx-filter4-GeneName
Genes (186): A2M ACAD10 ACBD4 ACER2 ACTR3B ADAM33 ANKRD11 ANO2 APP AQP7 ARG1 ARHGAP33 ARL4A ASAP3 BBS1 BBS5 CABP4 CACNA1G CAPZA1 CARD8 CATSPERG CCDC74B CCDC8 CD8A CDC14C CDC50A CEACAM16 CEBPE CITED2 CLIC1 CMA1 CORIN CPT1C CTNND2 CTSC CXXC5 CYB5B CYP46A1 CYSTM1 DAOA DHH DHX57 DNAAF5 DNMT3A DTX2 DUX4 EAPP ELAPOR1 ELSPBP1 ENTPD2 EPC2 EXOSC3 FBLN2 FOXF1 FOXO6 FPR3 FSD1L FXR1 GABRA3 GABRQ GCOM1 GHRHR GJB1 GOLGA6L6 GPLD1 GPR150 GPSM3 GRIK5 HBM HECTD2 HLA-DQA1 HLA-F HLA-G HOXA9 HOXD12 HPS1 HSP90B1 IPO8 ITGA1 IVL KRT35 KRTAP20-3 KRTAP3-2 KXD1 LCK LHX9 LIAS LRRC17 LRRK1 LSAMP LSM1 LTB4R2 LUZP1 M1AP MAGEA8 MAOA MAVS MCM7 METTL6 MON1A MOXD1 MRPS5 MS4A12 MTCP1 MTUS1 MYO19 MYO3A NALF2 NAPG NFU1 NGEF NHERF2 NKAIN4 NPY2R NRSN2 NTHL1 NTN1 OGFR ONECUT3 OR2AT4 OR56A1 OR6C65 OR6K6 OTUD4 PAX3 PCYT1A PECAM1 PHB1 PHKA1 PIGO PIRT PLEKHG2 PLG PPP1R18 PRB2 PTPA QPRT RABGEF1 REPIN1 RNPEP RPL34 RXRB SCAF11 SCN2B SCNN1D SCRN1 SEC13 SELENOS SEMA3G SFSWAP SH3RF1 SIGLEC16 SIRPG SLC10A7 SLC17A3 SLC22A3 SLC35E1 SLC4A7 SMCP SPATS2L SPEG ST13 STARD9 STK4 STRC TAPT1 TBL3 TDP2 THBS4 TMEM219 TMEM71 TRAPPC3L UBE2D3 VCAN VMA21 VPS35 WBP1 YDJC ZBED3 ZMYND10 ZNF519 ZNF556 ZNF594 ZNF750 ZNF786 ZSCAN22

Column: 12864_2024_10506_MOESM2_ESM.xlsx-Sheet1-gene
Genes (71): ARL4A BBS1 BBS5 CABP4 CAPZA1 CARD8 CITED2 CLIC1 CXXC5 CYB5B CYP46A1 DAOA DHH DHX57 DNAAF5 DNMT3A DTX2 DUX4 FBLN2 FPR3 FXR1 GJB1 GOLGA6L6 GPSM3 HBM HLA-DQA1 HOXA9 HOXD12 HPS1 HSP90B1 IPO8 ITGA1 LHX9 LIAS LRRC17 LRRK1 MAVS MON1A MS4A12 MYO3A NGEF NHERF2 NKAIN4 NRSN2 NTHL1 NTN1 OTUD4 PECAM1 PHB1 PLG PPP1R18 PRB2 PTPA RABGEF1 RPL34 RXRB SCNN1D SCRN1 SEC13 SLC10A7 SPATS2L SPEG ST13 STARD9 TRAPPC3L VCAN WBP1 YDJC ZBED3 ZNF750 ZSCAN22
